Paper: PMC6522010 (part 1 of 2)
Gene lists read by software from the paper's tables and supplementary files (Rummagene). Names were converted to human gene symbols, whatever the organism studied; row order is not kept.

Column: pone.0216705.s013.xlsx-Sheet1-Unnamed_1
Caption: genes, viable alleles were available from the Caenorhabditis Genetics Center (University of Minnesota, USA) (**S2 Table**)  Table listing all 21 candidate genes tested in C. elegans for structural cilia defects by the dye-filling essay (Dye uptake), and behavioral defects by roaming (Roaming) and osmotic avoidance (Osm) essays.The N2 strain (wild type) is included as a negative control, while PT709 nphp-4(tm925), him-5(e1490), FX3100 mks-5(tm3100), and PR813 osm-5(p813) were included as positive controls. The mutants are scored as follows: “++”normal, “+” mild effect, “-” severe effect. Specifically for roaming: “++” normal, “-”defective (p<0.05 unpaired t-test vs. WT). For dye uptake: “++” normal, “+/++” slightly reduced uptake, “+” mild reduces dye uptake, “-”defective dye uptake. For osmotic avoidance: “++” normal. For NBEA (F10F2.1 sel-2) two mutants were tested but only one (Million Mutation Project strain) exhibited the roaming defect.(XLSX)  Click here for additional data file
Genes (21): DMD, EFCAB7, EFHC2, EIPR1, EML1, ENAH, HIPK1, MAGI2, MYG1, MYO5B, NBEA, OSCP1, PLCB4, PPP5C, RALGAPA1, RIPOR2, SKP1, SLC22A4, SRGAP3, SYNE1, VPS35

Column: pone.0216705.s016.xlsx-Y2H_library_screen_data_set-Prey_Ensembl_Gene_ID
Caption: Information files. The complete SILAC and Y2H data sets are available in S4 & **S5**  The protein-protein interactions obtained by Y2H cDNA library screens.(XLSX)  Click here for additional data file
Genes (332): ABI1, ABI2, ACTG1, ACTN1, ACTN4, ACY3, ADAMTS1, AHI1, AIP, AKAP9, ALG13, ANKHD1, AOC1, APLP1, APPL2, ARL6IP4, ARSL, ASRGL1, ASS1, ASXL1, BHMT, BICDL1, BLOC1S2, BLOC1S6, BMP7, BOLL, BRAP, CA10, CALCOCO2, CALM1, CAPRIN2, CARD10, CCDC136, CCDC157, CCDC160, CCDC22, CCDC6, CCDC80, CCDC92, CCN3, CDC23, CDR2, CEP250, CEP290, CERT1, CIP2A, CKAP4, CLASP1, CLTC, CLUL1, CMPK1, CNOT1, CNOT2, COG4, COPS5, COPS6, CORO1A, CPE, CRYL1, CTSB, CYFIP2, DCTN1, DDX6, DKK3, DMAP1, DNAJA3, DOP1A, DPP7, DPYD, DRC4, DSP, DST, DTNB, DYNLL1, DZANK1, EEF1A1, EFCAB14, EFEMP1, EFTUD2, EIF3E, EIF3I, EIF4A1, EMG1, EPB41L2, EPM2AIP1, EPS8, ERBIN, EXOC7, EXOSC4, FAAP100, FAM76A, FLNA, FN1, FOSL1, FTH1, GADD45GIP1, GCC1, GFAP, GID8, GOLGA3, GPX3, GRIA4, GTF2IRD1, GUCY1A1, HAAO, HAUS1, HAX1, HGS, HIRA, HNRNPH1, HNRNPH2, HNRNPK, HNRNPM, IBTK, IFT172, IFT57, IFT74, IFT88, IGBP1, IMMT, INA, IPO5, ITGB3BP, ITM2B, ITPRID2, IZUMO4, KASH5, KDM6B, KIF5A, KIF7, KIFAP3, KIFC3, KLC2, KLC4, KRT18, KRT34, KRT7, KRT81, LAMB1, LAMB2, LAMC1, LGALS3BP, LRP2, LRRCC1, LTBP1, MAEA, MAGI2, MAP1S, MAP3K5, MCC, MCM7, MCRS1, MED4, MED8, MEGF10, MIA3, MIOX, MIS18A, MKLN1, MNS1, MOAP1, MORN2, MPHOSPH8, MPRIP, MRFAP1L1, MSANTD4, MT1E, MT1G, MTA1, MTCL2, MXD3, MYG1, NALCN, NAP1L2, NCOA1, NDUFA13, NECAB2, NEFH, NEK7, NELL2, NFE2L3, NIN, NINL, NISCH, NME1-NME2, NPHP4, NPRL3, NRXN1, NT5DC2, NTMT1, NUP160, NUP62, OBSL1, OFD1, PALMD, PAWR, PCF11, PCM1, PCNT, PDE4DIP, PDZRN4, PEPD, PGK1, PHAF1, PHC1, PHF14, PHF20L1, PHGDH, PIBF1, PICK1, PIGS, PIWIL4, PKM, PLEKHB2, PMF1, PNMA1, POLR2G, PPHLN1, PPP2CB, PRC1, PRCC, PROX1, PRPF6, PRPH, PSMC6, PSME1, PSME3, PTPN13, QARS1, RABEP1, RACK1, RAE1, RALGAPA1, RANBP1, RASSF7, RCBTB2, REL, RGS3, RILPL1, RINT1, RMND5A, RMND5B, RNF20, RNF34, RP1, RPGRIP1, RPS19BP1, RPS2, RPSA, RRBP1, RUSC2, RUVBL2, RWDD1, SARS2, SCML1, SCOC, SDCCAG8, SDSL, SF3B1, SFRP1, SIL1, SLC12A6, SNX29, SNX8, SON, SOX30, SPAG5, SPARCL1, SPG11, SPICE1, SPTAN1, SPTBN1, SSBP2, SSU72, STX4, SYNC, SYNE2, TADA3, TASOR2, TAX1BP1, TEX11, TEX15, TF, TFIP11, TMF1, TNFRSF1A, TNNT1, TNS1, TOX3, TOX4, TP53BP1, TPM3, TPR, TRAK2, TRIM23, TRIM27, TRIO, TSG101, TTBK2, TXLNG, TXNDC11, UBE2E1, UBE2E2, UBQLN3, USF2, USH2A, UXT, VCL, VIM, VWF, WDR26, WDR47, WFIKKN1, WHRN, WIZ, WRNIP1, XPNPEP1, YWHAE, YWHAH, YWHAQ, YWHAZ, ZBTB10, ZBTB38, ZBTB44, ZFPM2, ZMAT5, ZMYND19, ZNF281, ZNF365, ZNF451, ZNF521, ZNF76

Column: pone.0216705.s016.xlsx-Y2H_library_screen_data_set-Prey_Entrez_Gene_Symbol
Caption: Information files. The complete SILAC and Y2H data sets are available in S4 & **S5**  The protein-protein interactions obtained by Y2H cDNA library screens.(XLSX)  Click here for additional data file
Genes (344): ABI1, ABI2, ACTG1, ACTN1, ACTN4, ACY3, ADAMTS1, AHI1, AIP, AKAP9, ALG13, ANKHD1, ANKHD1-EIF4EBP3, APLP1, APPL2, ARL6IP4, ARSL, ASRGL1, ASS1, ASXL1, BHMT, BICDL1, BLOC1S2, BLOC1S6, BMP7, BOLL, BRAP, CA10, CALCOCO2, CALM2, CAPRIN2, CARD10, CCDC136, CCDC157, CCDC160, CCDC22, CCDC6, CCDC80, CCDC92, CCHCR1, CDC23, CDR2, CEP250, CEP290, CERT1, CIP2A, CKAP4, CLASP1, CLTC, CLUL1, CMPK1, CNOT1, CNOT2, COG4, COPS5, COPS6, CORO1A, CPE, CRIM1, CRYL1, CTAGE6, CTSB, CYFIP2, DACH1, DCTN1, DDX5, DDX6, DKK3, DMAP1, DNAJA3, DOP1A, DPP7, DPYD, DRC4, DSP, DST, DTNB, DYNLL1, DZANK1, EEF1A1, EFCAB14, EFEMP1, EFTUD2, EIF3E, EIF3I, EIF4A1, EMG1, EPB41L2, EPM2AIP1, EPS8, ERBIN, EXOC7, EXOSC4, FAAP100, FAM76A, FBXO17, FLNA, FN1, FOSL1, FTH1, GADD45GIP1, GCC1, GFAP, GID8, GOLGA3, GPS2, GPX3, GRIA4, GTF2IRD1, GUCY1A1, HAAO, HAUS1, HAX1, HGS, HIRA, HLA-B, HNRNPH1, HNRNPH2, HNRNPK, HNRNPM, IBTK, IFT172, IFT57, IFT74, IFT88, IGBP1, IMMT, INA, IPO5, ITGB3BP, ITM2B, ITPRID2, IZUMO4, KASH5, KDM6B, KIF5A, KIF7, KIFAP3, KIFC3, KLC2, KLC4, KRT18, KRT34, KRT7, KRT8, KRT81, LAMB1, LAMB2, LAMC1, LGALS3BP, LRP2, LRRCC1, LTBP1, MAEA, MAGI2, MAP1S, MAP3K5, MCC, MCM7, MCRS1, MED4, MED8, MEGF10, MIA3, MIOX, MIS18A, MKLN1, MNS1, MOAP1, MORN2, MPHOSPH8, MPRIP, MRFAP1L1, MSANTD4, MT-CO2, MT1E, MT1G, MTA1, MTCL2, MXD3, MYG1, NALCN, NAP1L2, NCOA1, NDUFA13, NECAB2, NEFH, NEFL, NEK7, NELL2, NFE2L3, NFKBIL1, NIN, NINL, NISCH, NME2, NPHP4, NPRL3, NRXN1, NT5DC2, NTMT1, NUP160, NUP62, OBSL1, OFD1, PALMD, PAWR, PCF11, PCM1, PCNT, PDE4DIP, PDZRN4, PEPD, PGK1, PHAF1, PHC1, PHF14, PHF20L1, PHGDH, PIBF1, PICK1, PIGS, PIWIL4, PKM, PLEKHB2, PMF1, PNMA1, POLR2G, PPHLN1, PPP2CB, PRC1, PRCC, PROX1, PRPF6, PRPH, PSMC6, PSME1, PSME3, PTPN13, RABEP1, RACK1, RAE1, RALGAPA1, RANBP1, RASSF7, RCBTB2, REL, RGS3, RILPL1, RINT1, RMND5A, RMND5B, RNF20, RNF34, RP1, RPGRIP1, RPS19BP1, RPS2, RPSA, RRBP1, RUSC2, RUVBL2, RWDD1, SARS2, SCML1, SCOC, SDCCAG8, SDSL, SF3B1, SFRP1, SIL1, SLC12A6, SNX29, SNX8, SON, SOX30, SPAG5, SPARCL1, SPG11, SPICE1, SPTAN1, SPTBN1, SSBP2, SSU72, STX4, SYNC, SYNE2, TADA3, TASOR2, TAX1BP1, TEX11, TEX15, TF, TFIP11, TMF1, TNFRSF1A, TNNT1, TNS1, TNXB, TOX3, TOX4, TP53BP1, TPM3, TPR, TRAK2, TRIM23, TRIM27, TRIO, TSG101, TTBK2, TUBB3, TXLNG, TXNDC11, UBE2E1, UBE2E2, UBQLN3, USF2, USH2A, UXT, VCL, VIM, VWF, WDR26, WDR47, WFIKKN1, WHRN, WIZ, WRNIP1, XPNPEP1, YWHAE, YWHAH, YWHAQ, YWHAZ, ZBTB10, ZBTB38, ZBTB44, ZFPM2, ZMAT5, ZMYND19, ZNF281, ZNF365, ZNF451, ZNF521, ZNF76

Column: pone.0216705.s016.xlsx-Y2H_library_screen_data_set-Bait_Ensembl_Gene_ID; pone.0216705.s016.xlsx-Y2H_library_screen_data_set-Bait_Entrez_Gene_Symbol
Caption: Information files. The complete SILAC and Y2H data sets are available in S4 & **S5**  The protein-protein interactions obtained by Y2H cDNA library screens.(XLSX)  Click here for additional data file
Genes (27): ADGRV1, CC2D2A, CEP164, GID8, IFT20, IFT57, IFT88, LCA5, LCA5L, MAEA, MKLN1, MKS1, NINL, OFD1, RANBP10, RMND5A, RMND5B, RPGR, RPGRIP1, SDCCAG8, SPAG5, SPATA7, TMEM237, TMEM67, USH1G, USH2A, YPEL5

Column: pone.0216705.s015.xlsx-SILAC_data_set-Prey_Ensembl_Gene_ID
Caption: its Supporting Information files. The complete SILAC and Y2H data sets are available in **S4**  The protein-protein interactions obtained by SILAC.(XLSX)  Click here for additional data file
Genes (1237): AAMDC, AAMP, AARS1, AASDHPPT, AASS, ABI1, ABRACL, ACAD11, ACADM, ACAT2, ACO2, ACOT8, ACP1, ACTBL2, ACTR10, ACTR1A, ACTR1B, ACYP1, AFG3L2, AGGF1, AGK, AGL, AHCY, AHCYL1, AHNAK, AIFM1, AIG1, AIP, AK1, AK2, AKAP8L, AKR1A1, AKR1B1, ALDH1B1, ALDH1L2, ALDH3A2, ALDH9A1, ALDOA, ALG1, AMBRA1, AMER1, AMOT, AMOTL1, ANKRD13A, ANKRD28, ANKRD36, ANKRD36C, ANKRD50, ANLN, ANP32B, ANP32E, ANXA1, ANXA2, ANXA5, ANXA6, AP2A2, APEX1, APOB, APOD, APRT, ARF1, ARF3, ARF4, ARF5, ARFGEF1, ARG1, ARHGEF2, ARL1, ARL10, ARL13B, ARL3, ARL5B, ARMC6, ARMC8, ARPC3, ARPC4, ARSA, ASNS, ASPH, ASS1, ATAD3A, ATE1, ATM, ATOX1, ATP13A1, ATP1A1, ATP2A2, ATP5IF1, ATP5MK, ATP6V1B2, ATR, ATRX, ATXN10, AUP1, AZGP1, BACH1, BAG2, BAG3, BAG4, BAG5, BANF1, BCKDHA, BCKDHB, BCL2L11, BDH1, BET1, BIRC6, BLM, BLMH, BLOC1S1, BLOC1S2, BLTP3B, BLVRA, BLVRB, BNIP1, BORCS5, BORCS7, BSG, BTAF1, BTF3, BTF3L4, BUB1B, BZW1, BZW2, C10orf88, C14orf119, C19orf25, C1QBP, C9orf78, CA2, CACYBP, CAD, CALML5, CALR, CALU, CAND2, CAP1, CAPN1, CAPN2, CAPRIN1, CAPZA1, CAPZA2, CAPZB, CARHSP1, CASP14, CBX3, CCDC47, CCT3, CD2AP, CD2BP2, CDADC1, CDC37, CDC42BPA, CDC45, CDC7, CDIPT, CDK17, CDK2, CDKAL1, CDKN2A, CDV3, CENPH, CEP170, CEP97, CEPT1, CFAP126, CFAP298, CFAP418, CFL1, CHCHD2, CHCHD3, CHCHD4, CHMP4B, CHORDC1, CHP1, CIAO1, CIAO2B, CIP2A, CISD1, CIZ1, CLIC4, CLIP1, CLN6, CLPB, CLUH, CMC1, CMPK1, CMYA5, CNDP2, CNN3, CNOT7, CNPY2, CNTRL, COA3, COA5, COA7, COBLL1, COG4, COG5, COG7, COL1A1, COPZ1, COQ5, CORO1A, CORO1B, CORO1C, COTL1, COX15, COX16, COX17, COX5A, COX5B, COX6B1, COX6C, COX7A2, COX7B, COXFA4, CPD, CPOX, CPS1, CPVL, CRABP2, CREG1, CROCC, CSNK2A1, CSNK2A2, CSTA, CSTB, CTH, CTNNB1, CTPS1, CTSA, CTSB, CTSD, CUL2, CUL7, CYB5B, CYC1, CYCS, CYFIP2, CYRIB, DAD1, DBI, DBR1, DBT, DCAF10, DCAF7, DCAF8, DCD, DCTN1, DCTN2, DCTN3, DCTN4, DCTN5, DCTN6, DCTPP1, DCUN1D5, DDA1, DDAH1, DDB1, DDHD1, DDOST, DDT, DDX20, DDX21, DDX39A, DECR1, DHCR24, DHCR7, DHFR, DHRS7B, DHTKD1, DIABLO, DIAPH3, DICER1, DIMT1, DIS3, DLST, DMD, DNAAF10, DNAH2, DNAH9, DNAJA1, DNAJA2, DNAJA3, DNAJA4, DNAJB1, DNAJB11, DNAJB12, DNAJB2, DNAJB4, DNAJB6, DNAJC12, DNAJC19, DNAJC7, DNAL4, DPCD, DPH6, DPM1, DSC1, DSP, DSTN, DTNBP1, DTWD2, DTYMK, DUT, DYNC1H1, DYNC1I2, DYNC1LI1, DYNC1LI2, DYNC2H1, DYNC2I2, DYNLL1, DYNLRB1, DYNLT1, DYNLT3, DYRK1A, EARS2, EBP, ECHS1, ECI1, EDEM3, EEA1, EEF1A2, EIF1AX, EIF2B1, EIF2B2, EIF2B5, EIF5A, ELAC2, ELOB, ELOC, ELP3, EMD, EML3, ENPP1, ENTR1, ERLIN2, ERP29, ERP44, ESYT2, ETF1, ETFA, ETFB, EXOC4, EXOC6, FABP5, FAF2, FAM117A, FAM117B, FAM162A, FANCD2, FANCI, FAR1, FASTKD1, FBN2, FBXL12, FBXL3, FBXO30, FDPS, FDX1, FH, FHL3, FIRRM, FIS1, FKBP1A, FKBP4, FKBP5, FKBP8, FLYWCH2, FMC1, FNDC3A, FOXK1, FSCN1, FTH1, FTL, FUBP1, FXN, G3BP2, GABARAP, GABARAPL1, GABARAPL2, GADD45A, GADD45GIP1, GALK1, GATD3, GCDH, GCN1, GEMIN4, GGCT, GGH, GGT7, GHITM, GID4, GID8, GIGYF1, GINS1, GINS3, GLB1, GLCCI1, GLO1, GLOD4, GLRX5, GMFB, GMNN, GMPS, GNA11, GNPDA1, GOLGA3, GOLGA4, GOT1, GOT2, GPAT4, GPHN, GPI, GPN3, GPRASP2, GPRIN1, GPX1, GPX4, GRB2, GRK3, GRN, GRPEL1, GRWD1, GSDMA, GSK3A, GSK3B, GSR, GSTK1, GSTM2, GSTM3, GTF3C1, GTPBP1, GTPBP3, GTPBP8, H1-10, H1-2, H2AC1, HACD2, HACD3, HADH, HAUS5, HAX1, HBB, HBS1L, HCCS, HDAC3, HDDC2, HDGF, HEATR1, HEATR5A, HEATR6, HELZ, HGH1, HIGD1A, HINT1, HK1, HMGB1, HMGB2, HMGCS1, HMGN2, HMMR, HNRNPAB, HNRNPF, HNRNPM, HOMER1, HOMER3, HOOK1, HSBP1, HSD17B11, HSD17B12, HSP90AA1, HSP90AB1, HSPA2, HSPA4, HSPA4L, HSPA5, HSPA6, HSPA8, HSPA9, HSPB1, HSPBP1, HSPD1, HSPE1, HSPH1, HTRA2, HUWE1, ICMT, IDE, IDH2, IDI1, IER3IP1, IFFO1, IFT122, IFT140, IFT172, IFT22, IFT25, IFT27, IFT38, IFT43, IFT46, IFT52, IFT54, IFT56, IFT57, IFT70A, IFT70B, IFT74, IFT80, IFT81, IFT88, IFTAP, IGBP1, IGF2, IGF2BP1, IGF2BP3, ILF2, IMMT, IMPDH1, INIP, INTS3, IPO11, IPO13, IPO4, IPO5, IPO7, IPO8, IPO9, IRS4, ISCA2, ITLN2, JMJD6, KDELR1, KDM1A, KDM3B, KEAP1, KGD4, KIF14, KIF15, KIF2A, KIF2C, KIFBP, KLC1, KLHL20, KPRP, KRT2, KTN1, KXD1, LACRT, LAGE3, LAMB1, LANCL1, LASP1, LCA5, LCA5L, LCN1, LDHA, LDHB, LETM1, LGALS1, LIG1, LMAN1, LONP1, LONP2, LPCAT1, LPGAT1, LRBA, LRRC47, LRRC59, LTBP1, LTF, LTN1, LYPLA1, LYPLAL1, LYRM7, LYZ, MAD2L1, MAEA, MAGED1, MAGED2, MAGT1, MAIP1, MAN2C1, MAP2K1, MAPK1, MAPK3, MAPRE1, MATR3, MCCC1, MCCC2, MCL1, MCM2, MCM3, MCM4, MCM5, MCM6, MCM7, MCRIP2, MCTS1, MED12, MED4, MGST2, MGST3, MICOS13, MID1IP1, MIF, MIMS1, MKKS, MKLN1, MLEC, MLF2, MLLT11, MMAB, MMADHC, MMS19, MOB4, MON2, MORC3, MRI1, MRPL11, MRPL17, MRPL23, MRPL3, MRPL58, MRPS33, MRPS34, MRPS6, MSH6, MSN, MTDH, MTHFD1, MTOR, MTPAP, MTPN, MTR, MVK, MYDGF, MYO1E, MYO6, NAPA, NASP, NCAPD3, NCAPG2, NCOA3, NDE1, NDUFA11, NDUFA13, NDUFA5, NDUFA9, NDUFAF3, NDUFAF4, NDUFB1, NDUFB11, NDUFB3, NDUFB5, NDUFB9, NDUFS2, NDUFS3, NDUFS5, NDUFS7, NEB, NEDD1, NEDD8, NEK4, NEK9, NELFA, NELFCD, NINL, NIPBL, NIPSNAP2, NISCH, NIT1, NKAP, NLRX1, NME1, NME1-NME2, NME3, NOM1, NPHP1, NPHP4, NPM3, NRF1, NSDHL, NSFL1C, NT5DC1, NTPCR, NUBP2, NUBPL, NUCB1, NUCB2, NUCLEOLIN, NUDC, NUDCD2, NUDCD3, NUDT5, NUP188, NUP205, NUP85, NUP93, OCIAD1, OGDH, OGDHL, OGFOD1, OGFR, OGT, OLA1, OPTN, OSGEP, OSTC, OTUB1, OXSR1, P4HA1, P4HB, PA2G4, PABPC1, PABPC4, PAFAH1B1, PAFAH1B2, PARD3, PARK7, PARP1, PARS2, PASK, PCCA, PCCB, PCDH11X, PCID2, PCK2, PCNA, PCYOX1, PDAP1, PDCD5, PDF, PDIA3, PDRG1, PDXK, PEA15, PEBP1, PELO, PEPD, PET100, PEX19, PFAS, PFDN1, PFDN4, PFDN5, PFN1, PFN2, PGAM5, PGK1, PGLS, PGM1, PGM2, PGRMC1, PHB1, PHB2, PHKA1, PHPT1, PIGR, PIH1D1, PIN1, PIN4, PIP, PISD, PITPNA, PITRM1, PJA1, PKN1, PLBD2, PLCG1, PLS3, PLXNA1, PMVK, PNKD, PNP, PNPT1, POLDIP2, POLR2C, POLR2L, POMGNT2, PPA1, PPIA, PPIB, PPIF, PPM1G, PPP1CA, PPP1R12A, PPP2CA, PPP2CB, PPP2R1A, PPP2R2A, PPP2R2D, PPP2R5C, PPP3CC, PPP4C, PPP5C, PPP6C, PPP6R1, PPP6R2, PPP6R3, PRDX1, PRDX2, PRDX3, PRDX5, PREB, PRIMPOL, PRKAB1, PRKDC, PRP4K, PRPF19, PRPF38B, PSEN1, PSMB7, PSMF1, PSMG1, PSMG3, PSPH, PTGES3, PTMA, PTMS, PTPMT1, PTPN23, PTPRF, PTRH2, PTRHD1, PXMP2, PXN, PYCR3, PYM1, QNG1, QPCTL, QRICH1, RAB10, RAB13, RAB18, RAB1A, RAB1B, RAB29, RAB2A, RAB39A, RAB5B, RAB6A, RABEP1, RABGAP1, RACK1, RAD23B, RADX, RAN, RANBP10, RANBP6, RANBP9, RAP1GDS1, RAPGEF2, RARS2, RBFOX1, RBFOX2, RBM25, RBM3, RBPMS, RBX1, RCE1, RCN1, RCN2, RCN3, RELA, RELCH, RFC5, RHOA, RHOB, RIDA, RMND5A, RNASEH2A, RNF126, RNF213, RNF214, RNF41, RNGTT, RNH1, RO60, ROMO1, RPAP1, RPAP3, RPE, RPIA, RPL10, RPL10A, RPL11, RPL12, RPL13, RPL13A, RPL14, RPL15, RPL18, RPL18A, RPL19, RPL21, RPL23, RPL24, RPL27, RPL27A, RPL28, RPL29, RPL3, RPL30, RPL31, RPL32, RPL34, RPL35A, RPL36, RPL38, RPL4, RPL6, RPL7, RPL8, RPL9, RPLP0, RPLP1, RPLP2, RPN1, RPN2, RPS23, RPS27, RPS27A, RPS27L, RPS29, RPS3, RPTOR, RTCA, RTL8C, RUFY3, RUSF1, RUVBL1, RUVBL2, S100A10, S100A11, S100A7, S100A8, S100A9, SAAL1, SACM1L, SACS, SAE1, SAR1A, SARM1, SART1, SASS6, SBDS, SBF1, SCD, SCML1, SCO1, SCP2, SCPEP1, SDF2, SDF2L1, SDF4, SEC11A, SEC16A, SEC24D, SEC61A1, SEC61B, SEC63, SEL1L, SEPHS1, SEPTIN8, SERPINB3, SERPINB4, SERPINH1, SET, SF3B3, SF3B5, SFN, SFPQ, SFXN1, SFXN2, SFXN4, SH3BGRL, SH3BGRL3, SH3D19, SHMT2, SKIC3, SLC16A1, SLC1A3, SLC25A1, SLC25A10, SLC25A11, SLC25A12, SLC25A13, SLC25A17, SLC25A19, SLC25A21, SLC25A22, SLC25A3, SLC25A4, SLC25A40, SLC25A5, SLC25A6, SLC38A1, SLC3A2, SLC6A15, SLC7A11, SLC7A5, SLIRP, SMARCAD1, SMC2, SMDT1, SNAP23, SNAP29, SNAPIN, SNRPA, SNX3, SNX6, SOAT1, SOD1, SORD, SORT1, SPAG5, SPCS2, SPRR2D, SPTLC1, SRI, SRM, SRP72, SSBP1, SSNA1, SSR1, SSR3, SSR4, STARD3NL, STARD9, STAU1, STIP1, STK39, STOML2, STRIP1, STRN, STT3B, STUB1, STX16, STX17, STX18, SUCLA2, SUGT1, SUMO1, SUPT16H, SUPT5H, SUPT6H, SYNCRIP, SYNGR1, SYNGR2, TARS2, TAX1BP1, TBC1D4, TBCA, TBCB, TBCD, TBK1, TCEAL1, TCF25, TCP1, TCP11L1, TECR, TELO2, TFAM, TFB2M, TGM1, THADA, THG1L, THTPA, TIMCC, TIMM10, TIMM10B, TIMM13, TIMM17B, TIMM21, TIMM29, TIMM44, TIMM50, TIMM8A, TIMM8B, TIMM9, TIMMDC1, TLK2, TM9SF1, TMA7, TMCO1, TMED1, TMED5, TMEM126A, TMEM126B, TMEM165, TMEM33, TMEM43, TMEM70, TMPO, TMSB10, TMX3, TNPO1, TNPO2, TNPO3, TOLLIP, TOMM22, TOMM70, TPI1, TPM3, TPRKB, TPT1, TRAF7, TRAFD1, TRAM1, TRAPPC1, TRAPPC10, TRAPPC3, TRAPPC4, TRAPPC5, TRAPPC6B, TRAPPC9, TRIM11, TRIP11, TRIP12, TRIP13, TRMT112, TRPC5, TSC2, TSC22D3, TSG101, TSN, TTC1, TTC19, TTC21B, TTC27, TTI1, TUBA1A, TUBA1C, TUBA4A, TUBB2A, TUBB2B, TUBB4A, TUBB4B, TUBB6, TUBGCP2, TUFM, TUT4, TXN, TXN2, TXNDC11, TXNDC12, TXNDC17, TXNDC5, TYK2, U2SURP, UBA1, UBA52, UBA6, UBAP2L, UBE2C, UBE2G1, UBE2G2, UBE2H, UBE2K, UBE2L3, UBE2N, UBE2V2, UBL5, UBXN7, UCHL1, UCK2, UFM1, UMPS, UNC13B, UQCC3, UQCRB, UQCRC1, UQCRC2, UQCRH, USP11, USP14, USP7, USP9X, UTRN, UXT, VCL, VDAC1, VDAC2, VDAC3, VIM, VKORC1, VPS13B, VPS13C, VPS13D, VPS16, VPS26A, VPS33A, VPS39, VPS4A, VTI1B, VWA8, WASF1, WBP2, WDR13, WDR17, WDR19, WDR26, WDR35, WDR44, WDR47, WDR59, WDR73, WDTC1, WTAP, WWC2, XIAP, XPO1, XPO5, XPO7, XPOT, XTBD1, YBX1, YBX3, YKT6, YLPM1, YPEL5, YTHDC2, YWHAB, YWHAE, YWHAG, YWHAH, YWHAQ, YWHAZ, YY1, ZMYM2, ZMYM4, ZMYND19, ZNF568, ZYG11B

Column: pone.0216705.s015.xlsx-SILAC_data_set-Prey_Entrez_Gene_Symbol
Caption: its Supporting Information files. The complete SILAC and Y2H data sets are available in **S4**  The protein-protein interactions obtained by SILAC.(XLSX)  Click here for additional data file
Genes (1278): AAMDC, AAMP, AARS1, AASDHPPT, AASS, ABI1, ABRACL, ACACA, ACAD11, ACADM, ACAT2, ACO2, ACOT8, ACP1, ACTBL2, ACTR10, ACTR1A, ACTR1B, ACYP1, AFG3L2, AGGF1, AGK, AGL, AHCY, AHCYL1, AHNAK, AIFM1, AIG1, AIP, AK1, AK2, AKAP8L, AKR1A1, AKR1B1, ALDH1B1, ALDH1L2, ALDH3A2, ALDH9A1, ALDOA, ALG1, AMBRA1, AMER1, AMOT, AMOTL1, ANKRD13A, ANKRD28, ANKRD36, ANKRD36C, ANKRD50, ANLN, ANP32B, ANP32E, ANXA1, ANXA2, ANXA5, ANXA6, AP2A2, APEX1, APOB, APOD, APOM, APRT, ARF1, ARF3, ARF4, ARF5, ARFGEF1, ARG1, ARHGEF2, ARL1, ARL10, ARL13B, ARL3, ARL5B, ARMC6, ARMC8, ARPC3, ARPC4, ARSA, ASNS, ASPH, ASS1, ATAD3A, ATE1, ATM, ATOX1, ATP13A1, ATP1A1, ATP2A2, ATP5IF1, ATP5MK, ATP6V1B2, ATR, ATRX, ATXN10, AUP1, AZGP1, BACH1, BAG2, BAG3, BAG4, BAG5, BANF1, BCKDHA, BCKDHB, BCL2L11, BDH1, BET1, BIRC6, BLM, BLMH, BLOC1S1, BLOC1S2, BLTP3B, BLVRA, BLVRB, BNIP1, BOP1, BORCS5, BORCS7, BSG, BTAF1, BTF3, BTF3L4, BUB1B, BZW1, BZW2, C10orf88, C14orf119, C19orf25, C1QBP, C9orf78, CA2, CACYBP, CAD, CALML5, CALR, CALU, CAND2, CAP1, CAPN1, CAPN2, CAPNS1, CAPRIN1, CAPZA1, CAPZA2, CAPZB, CARHSP1, CASP14, CBX3, CCDC47, CCT3, CD2AP, CD2BP2, CDADC1, CDC37, CDC42BPA, CDC45, CDC7, CDIPT, CDK17, CDK2, CDKAL1, CDKN2A, CDV3, CENPH, CEP170, CEP97, CEPT1, CFAP126, CFAP298, CFAP418, CFL1, CHCHD2, CHCHD3, CHCHD4, CHMP4B, CHORDC1, CHP1, CIAO1, CIAO2B, CIP2A, CISD1, CISD3, CIZ1, CLIC1, CLIC4, CLIP1, CLN6, CLPB, CMC1, CMPK1, CMYA5, CNDP2, CNN3, CNOT7, CNP, CNPY2, CNTRL, COA3, COA5, COA7, COBLL1, COG4, COG5, COG7, COL1A1, COPZ1, COQ5, CORO1A, CORO1B, CORO1C, COTL1, COX15, COX16, COX17, COX5A, COX5B, COX6B1, COX6C, COX7A2, COX7B, COXFA4, CPD, CPNE1, CPOX, CPS1, CPVL, CRABP2, CREG1, CROCC, CSNK2A1, CSNK2A2, CSNK2B, CSTA, CSTB, CTH, CTNNB1, CTPS1, CTSA, CTSB, CTSD, CUL2, CUL7, CYB5B, CYC1, CYCS, CYFIP2, CYRIB, DAD1, DAXX, DBI, DBR1, DBT, DCAF10, DCAF7, DCAF8, DCD, DCTN1, DCTN2, DCTN3, DCTN4, DCTN5, DCTN6, DCTPP1, DCUN1D5, DDA1, DDAH1, DDB1, DDHD1, DDOST, DDT, DDX20, DDX21, DDX39A, DECR1, DHCR24, DHCR7, DHFR, DHRS7B, DHTKD1, DIABLO, DIAPH3, DICER1, DIMT1, DIS3, DLAT, DLST, DMD, DNAAF10, DNAH2, DNAH9, DNAJA1, DNAJA2, DNAJA3, DNAJA4, DNAJB1, DNAJB11, DNAJB12, DNAJB2, DNAJB4, DNAJB6, DNAJC12, DNAJC19, DNAJC7, DNAL4, DPCD, DPH6, DPM1, DSC1, DSP, DSTN, DTNBP1, DTWD2, DTYMK, DUT, DYNC1H1, DYNC1I2, DYNC1LI1, DYNC1LI2, DYNC2H1, DYNC2I2, DYNLL1, DYNLL2, DYNLRB1, DYNLT1, DYNLT3, DYRK1A, EARS2, EBP, ECHS1, ECI1, EDEM3, EEA1, EEF1A2, EIF1AX, EIF2B1, EIF2B2, EIF2B5, EIF4H, EIF5A, ELAC2, ELOB, ELOC, ELP3, EMD, EML3, ENPP1, ENTR1, ERLIN2, ERP29, ERP44, ESYT2, ETF1, ETFA, ETFB, EXOC4, EXOC6, FABP5, FAF2, FAM117A, FAM117B, FAM162A, FANCD2, FANCI, FAR1, FASTKD1, FBN2, FBXL12, FBXL3, FBXO30, FDPS, FDX1, FH, FHL3, FIRRM, FIS1, FKBP1A, FKBP4, FKBP5, FKBP8, FLYWCH2, FNDC3A, FOXK1, FSCN1, FTH1, FTL, FUBP1, FXN, G3BP2, GABARAP, GABARAPL1, GABARAPL2, GADD45A, GADD45GIP1, GALK1, GATD3, GCDH, GCN1, GEMIN4, GGCT, GGH, GGT7, GHITM, GID4, GID8, GIGYF1, GINS1, GINS3, GLB1, GLCCI1, GLO1, GLOD4, GLRX5, GMFB, GMNN, GMPS, GNA11, GNPDA1, GOLGA3, GOLGA4, GOT1, GOT2, GPAT4, GPHN, GPI, GPN3, GPRIN1, GPX1, GPX4, GRB2, GRK3, GRN, GRPEL1, GRWD1, GSDMA, GSK3A, GSK3B, GSR, GSTK1, GSTM2, GSTM3, GTF2I, GTF3C1, GTPBP1, GTPBP3, GTPBP8, H1-10, H1-2, H2AC1, HACD2, HACD3, HADH, HAUS5, HAX1, HBB, HBS1L, HCCS, HDAC3, HDDC2, HDGF, HEATR1, HEATR5A, HEATR6, HELZ, HGH1, HIGD1A, HINT1, HK1, HLA-C, HMGB1, HMGB2, HMGCS1, HMGN2, HMMR, HNRNPAB, HNRNPF, HNRNPM, HOMER1, HOMER3, HOOK1, HSBP1, HSD17B11, HSD17B12, HSP90AA1, HSP90AB1, HSPA2, HSPA4, HSPA4L, HSPA5, HSPA6, HSPA8, HSPA9, HSPB1, HSPBP1, HSPD1, HSPE1, HSPH1, HTRA2, HUWE1, HYOU1, ICMT, IDE, IDH2, IDI1, IER3IP1, IFFO1, IFT122, IFT140, IFT172, IFT20, IFT22, IFT25, IFT27, IFT38, IFT43, IFT46, IFT52, IFT54, IFT56, IFT57, IFT70A, IFT74, IFT80, IFT81, IFT88, IFTAP, IGBP1, IGF2, IGF2BP1, IGF2BP3, ILF2, IMMT, IMPDH1, INIP, INTS3, IPO11, IPO13, IPO4, IPO5, IPO7, IPO8, IPO9, IRS4, ISCA2, ITLN2, JMJD6, JUP, KDELR1, KDM1A, KDM3B, KEAP1, KGD4, KIF14, KIF15, KIF2A, KIF2C, KIFBP, KLC1, KLHL20, KPRP, KRT2, KTN1, KXD1, LACRT, LAGE3, LAMB1, LANCL1, LASP1, LCA5, LCA5L, LCN1, LDHA, LDHB, LETM1, LGALS1, LIG1, LMAN1, LONP1, LONP2, LPCAT1, LPGAT1, LRBA, LRRC47, LRRC59, LSM14A, LTBP1, LTF, LTN1, LYPLA1, LYPLAL1, LYRM7, LYZ, MAD2L1, MAEA, MAGED1, MAGED2, MAGT1, MAN2C1, MANF, MAP2K1, MAPK1, MAPK3, MAPRE1, MATR3, MCCC1, MCCC2, MCL1, MCM2, MCM3, MCM4, MCM5, MCM6, MCM7, MCRIP2, MCTS1, MDH2, MED12, MED4, MGST2, MGST3, MICOS13, MID1IP1, MIF, MIMS1, MKKS, MKLN1, MLEC, MLF2, MLLT11, MMAB, MMADHC, MMS19, MOB4, MON2, MORC3, MRI1, MRPL11, MRPL12, MRPL17, MRPL23, MRPL3, MRPL58, MRPS33, MRPS34, MRPS6, MSH6, MSN, MT-CO2, MTDH, MTHFD1, MTOR, MTPAP, MTPN, MTR, MVK, MYDGF, MYH4, MYO1E, MYO6, NAPA, NASP, NCAPD3, NCAPG2, NCOA3, NDE1, NDUFA11, NDUFA13, NDUFA5, NDUFA9, NDUFAF3, NDUFAF4, NDUFB1, NDUFB11, NDUFB3, NDUFB5, NDUFB9, NDUFS2, NDUFS3, NDUFS5, NDUFS7, NEB, NEDD1, NEDD8, NEK4, NEK9, NELFA, NELFCD, NINL, NIPBL, NIPSNAP2, NISCH, NIT1, NKAP, NLRX1, NME1, NME3, NOM1, NOTCH2, NPHP1, NPHP4, NPM3, NRF1, NSDHL, NSFL1C, NT5DC1, NTPCR, NUBP2, NUBPL, NUCB1, NUCB2, NUCLEOLIN, NUDC, NUDCD2, NUDCD3, NUDT5, NUP188, NUP205, NUP85, NUP93, OCIAD1, OGDH, OGDHL, OGFOD1, OGFR, OGT, OLA1, OPTN, OSGEP, OSTC, OTUB1, OXSR1, P4HA1, P4HB, PA2G4, PABPC1, PABPC4, PAFAH1B1, PAFAH1B2, PARD3, PARK7, PARP1, PARS2, PASK, PCCA, PCCB, PCDH11X, PCID2, PCK2, PCNA, PCYOX1, PDAP1, PDCD5, PDF, PDIA3, PDRG1, PDXK, PEA15, PEBP1, PELO, PEPD, PET100, PEX19, PFAS, PFDN1, PFDN4, PFDN5, PFDN6, PFN1, PFN2, PGAM5, PGK1, PGLS, PGM1, PGM2, PGRMC1, PHB1, PHB2, PHKA1, PHPT1, PIGR, PIH1D1, PIN1, PIN4, PIP, PISD, PITPNA, PITRM1, PJA1, PKN1, PLBD2, PLCG1, PLEC, PLS3, PLXNA1, PMVK, PNKD, PNP, PNPT1, POLDIP2, POLR2C, POLR2L, POMGNT2, PPA1, PPIA, PPIB, PPIF, PPM1G, PPP1CA, PPP1R12A, PPP2CA, PPP2CB, PPP2R1A, PPP2R1B, PPP2R2A, PPP2R2D, PPP2R5C, PPP3CC, PPP4C, PPP5C, PPP6C, PPP6R1, PPP6R2, PPP6R3, PRDX1, PRDX2, PRDX3, PRDX5, PREB, PRIMPOL, PRKAB1, PRKDC, PRP4K, PRPF19, PRPF38B, PRR4, PSEN1, PSMB7, PSMF1, PSMG1, PSMG3, PSPH, PTGES3, PTMA, PTMS, PTPMT1, PTPN23, PTPRF, PTRH2, PTRHD1, PXMP2, PXN, PYCR3, PYM1, QNG1, QPCTL, QRICH1, RAB10, RAB13, RAB18, RAB1A, RAB1B, RAB29, RAB2A, RAB39A, RAB5B, RAB6A, RABEP1, RABGAP1, RACK1, RAD23B, RAD54L2, RADX, RAN, RANBP10, RANBP6, RANBP9, RAP1GDS1, RAPGEF2, RARS2, RBFOX1, RBFOX2, RBM25, RBM3, RBPMS, RBX1, RCE1, RCN1, RCN2, RCN3, RELA, RELCH, RFC5, RHBDD2, RHOA, RHOB, RIDA, RMND5A, RNASEH2A, RNF126, RNF213, RNF214, RNF41, RNF5, RNGTT, RNH1, RO60, ROMO1, RPAP1, RPAP3, RPE, RPIA, RPL10, RPL10A, RPL11, RPL12, RPL13, RPL13A, RPL14, RPL15, RPL17, RPL18, RPL18A, RPL19, RPL21, RPL23, RPL24, RPL27, RPL27A, RPL28, RPL29, RPL3, RPL30, RPL31, RPL32, RPL34, RPL35A, RPL36, RPL38, RPL4, RPL6, RPL7, RPL7A, RPL8, RPL9, RPLP0, RPLP1, RPLP2, RPN1, RPN2, RPS23, RPS25, RPS27, RPS27A, RPS27L, RPS29, RPS3, RPTOR, RTCA, RTL8C, RUFY3, RUSF1, RUVBL1, RUVBL2, S100A10, S100A11, S100A7, S100A8, S100A9, SAAL1, SACM1L, SACS, SAE1, SAR1A, SARM1, SART1, SASS6, SBDS, SBF1, SCD, SCML1, SCO1, SCO2, SCP2, SCPEP1, SDF2, SDF2L1, SDF4, SEC11A, SEC16A, SEC22B, SEC24D, SEC61A1, SEC61B, SEC63, SEL1L, SEPHS1, SERPINB3, SERPINB4, SERPINH1, SET, SF3B3, SF3B5, SFN, SFPQ, SFXN1, SFXN2, SFXN4, SH3BGRL, SH3BGRL3, SH3D19, SHMT2, SKIC2, SKIC3, SLC16A1, SLC1A3, SLC25A1, SLC25A10, SLC25A11, SLC25A12, SLC25A13, SLC25A17, SLC25A19, SLC25A21, SLC25A22, SLC25A3, SLC25A4, SLC25A40, SLC25A5, SLC25A6, SLC38A1, SLC3A2, SLC6A15, SLC7A11, SLC7A5, SLIRP, SMARCAD1, SMC2, SMDT1, SNAP23, SNAP29, SNAPIN, SNRPA, SNX3, SNX6, SOAT1, SOD1, SORD, SORT1, SPAG5, SPCS2, SPRR2D, SPTLC1, SRI, SRM, SRP72, SSBP1, SSNA1, SSR1, SSR3, SSR4, STARD3NL, STARD9, STAU1, STIP1, STK39, STOML2, STRIP1, STRN, STT3B, STUB1, STX16, STX17, STX18, SUCLA2, SUGT1, SUMO1, SUPT16H, SUPT5H, SUPT6H, SYNCRIP, SYNGR1, SYNGR2, TARS2, TAX1BP1, TBC1D4, TBCA, TBCB, TBCD, TBCE, TBK1, TCEAL1, TCF25, TCP1, TCP11L1, TECR, TELO2, TFAM, TFB2M, TGM1, THADA, THG1L, THTPA, TIMCC, TIMM10, TIMM10B, TIMM13, TIMM17B, TIMM21, TIMM23, TIMM29, TIMM44, TIMM50, TIMM8A, TIMM8B, TIMM9, TIMMDC1, TLK2, TM9SF1, TMA7, TMCO1, TMED1, TMED5, TMEM126A, TMEM126B, TMEM165, TMEM33, TMEM43, TMEM70, TMPO, TMSB10, TMX3, TNPO1, TNPO2, TNPO3, TOLLIP, TOMM22, TOMM70, TPI1, TPM3, TPRKB, TPT1, TRAF7, TRAFD1, TRAM1, TRAPPC1, TRAPPC10, TRAPPC2, TRAPPC3, TRAPPC4, TRAPPC5, TRAPPC6B, TRAPPC9, TRIM11, TRIP11, TRIP12, TRIP13, TRMT112, TRPC5, TRRAP, TSC2, TSC22D3, TSG101, TSN, TTC1, TTC19, TTC21B, TTC27, TTI1, TUBA1A, TUBA1C, TUBA4A, TUBAL3, TUBB, TUBB2A, TUBB2B, TUBB3, TUBB4A, TUBB4B, TUBB6, TUBB8, TUBGCP2, TUFM, TUT4, TXN, TXN2, TXNDC11, TXNDC12, TXNDC17, TXNDC5, TYK2, U2SURP, UBA1, UBA52, UBA6, UBAP2L, UBE2C, UBE2G1, UBE2G2, UBE2H, UBE2K, UBE2L3, UBE2N, UBE2V2, UBL5, UBXN7, UCHL1, UCK2, UFM1, UMPS, UNC13B, UQCC3, UQCRB, UQCRC1, UQCRC2, UQCRH, USP11, USP14, USP7, USP9X, UTRN, UXT, VCL, VDAC1, VDAC2, VDAC3, VIM, VKORC1, VPS13B, VPS13C, VPS13D, VPS16, VPS26A, VPS28, VPS33A, VPS39, VPS4A, VPS52, VTI1B, VWA8, WASF1, WBP2, WDR13, WDR17, WDR19, WDR26, WDR35, WDR44, WDR47, WDR59, WDR73, WDTC1, WTAP, WWC2, XIAP, XPO1, XPO5, XPO7, XPOT, XTBD1, YBX1, YBX3, YKT6, YLPM1, YPEL5, YTHDC2, YWHAB, YWHAE, YWHAG, YWHAH, YWHAQ, YWHAZ, YY1, ZMYM2, ZMYM4, ZMYND19, ZNF568, ZYG11B
